Paper: PMC10886712
Source: Rummagene, which extracts columns of genes from supplementary tables. Genes are given as human symbols even where the study used another organism, and not in the table's order.

Column: biomedicines-12-00334.nxml-Table_3-All_Samples
Genes (5): TACR3, TACR2, TAC3, KISS1, TACR1
